Gene lists read by software from the paper's tables and supplementary files (Rummagene). Names were converted to human gene symbols, whatever the organism studied; row order is not kept.

Genes (5): CEACAM5, ERBB2, ERBB3, MET, TACSTD2
Column: ijms-26-00221.nxml-Table_1-Antibody_Target

Paper: PMC11719753
